Paper: PMC9645661
Source: Rummagene, which extracts columns of genes from supplementary tables. Genes are given as human symbols even where the study used another organism, and not in the table's order.

Column: ppat.1010906.s004.xlsx-LITERATURE_SEACRH-Unnamed_1
Caption: interacting partners of the viral proteins, but their functional significance has not been investigated (**S4 Data**)  Analysis of literature on the association of the proteins from the proteomics datasets from the poliovirus-infected and mock-infected cells (S1 Data) for their involvement in enterovirus replication, and identification of the genes essential for the cellular viability.(XLSX)  Click here for additional data file
Genes (108): ITGB1 NPM1 HSP90AB1 ILF3 ANXA7 CALU HNRNPM TCP1 MAPRE1 DDX17 ILF2 DHX9 YBX1 LGALS3 HSPB1 USP5 ACTB TSFM CLTC EIF4B HSPA8 IMPDH2 CD44 RCC2 CAPZA1 CTNNB1 EEF1A1 CCT8 LMNA ACSL4 RAB7A CKB HNRNPH3 HSPA9 ADAR VCP EEF1G JUP SCAMP3 FUBP1 RAN RPL3 HNRNPC NONO EIF4G1 HSPA6 MIF PABPN1 MYH9 KHDRBS1 CLTA RBMX FN1 IGF2BP3 HNRNPH1 HSPA1B HSPA5 SFPQ DDX3X PSMD2 EEF2 KPNA2 PFN1 SNCA PCBP2 FASN RPL4 GBF1 NUCLEOLIN TFRC MATR3 PCBP1 STAT3 NUP155 LMAN1 RBM14 TMED9 OSBP HNRNPA1 G3BP1 PPIA ANXA2 ACBD3 ACLY DNAJA1 CCT3 HNRNPA2B1 CAST JUNB CLIC1 EZR DSG2 PTBP1 YAP1 SQSTM1 ADRM1 TUBB6 CFL1 CDK1 PDIA3 ZC3HAV1 TUBA1A FUS HNRNPD PHGDH CSDE1 KHSRP PABPC1

Column: ppat.1010906.s004.xlsx-IN_THE_CONTEXT_OF_EV_SCREENS-Unnamed_1; ppat.1010906.s004.xlsx-ESSENTIAL_GENES-Unnamed_3
Genes (369): TCP1 WDFY4 ATP6V1A CTAG1B UBAP2 EWSR1 PON2 PDIA4 RPL21 ALDOC FLNC PDCD6IP TMEM214 KPNA2 RPS6 PRPF19 TUBB PRDX1 DLC1 PPM1G PABPN1 ANXA11 ACTBL2 GPD2 TPR RBM4 JUNB EZR HSP90AA1 CS AKAP8L LASP1 PGRMC2 LOX HNRNPUL1 TARDBP CTNNB1 PHGDH C1QBP HNRNPUL2 P4HB ASS1 CCT2 CDK1 FN1 SND1 CAST PFN1 PSMD2 TAGLN2 TUFM FKBP8 HNRNPC EGLN1 GORASP2 CANX MYH9 SF3A1 FOXK1 EPRS1 CCDC28B RAB35 USP5 RPL3 KHSRP EIF2B5 ATP5F1A CTAG1A PRDX6 EIF4H AGTRAP CAPRIN1 SPMIP1 NDRG1 SEPTIN9 ADO UBXN4 TPM4 RAN USP9X EIF4B HADHB HSPD1 EMD MATR3 HSPA9 TARS1 TUBB6 SLC12A9 GPRC5A FLNA MAT2A TUBA1A PRRC2C TUBGCP3 DNAJA4 SPAG8 HSPA8 HSPH1 IGF2BP3 EIF3L JUP CAPZA1 POLR2A SCAMP3 DDX5 HNRNPH1 RAB5C TSFM HSPB1 SP8 SLC7A5 RCN1 DYNC1I2 HSDL2 MSN ILF3 HNRNPA3 PSMA5 CCDC80 FXR2 LRPPRC SYTL4 DHRS13 ERP29 FYCO1 PSMC2 LARP1 PFAS ANXA2 FLNB G3BP1 FASN ATP5F1B RPL5 YAP1 EIF4A1 HNRNPA0 FUS CSTF3 PKDREJ ACSL4 TACC2 CSPP1 SUPT5H SFN HNRNPA2B1 DNAJA1 YBX1 WBP2 NPM1 PANK2 LPP HNRNPU GBE1 NSFL1C ANKAR CALU GALK1 CFL1 PSMC4 HNRNPD IARS2 ANXA7 PRDX4 PKM CDH10 MAGED2 TRIM28 DLEC1 UBA1 HSP90AB1 MAP4 ASPH EEF1G LGALS3 ACTN4 TBC1D10B LRRFIP1 IRS2 TRIM37 TMED9 MYO1E CPS1 ADAR SPP2 CKB DAZAP1 AHCY SBF2 RBM8A NKRF SQSTM1 RBM14 SNCA NES OS9 SDHA EEF2 DHX9 SYNCRIP TXLNA GFPT1 TMED10 GAPDH LARP4B UBAP2L TPRG1L LCP1 CCT3 ANKRD35 PDIA3 PDLIM1 EIF3G RBMX RBM47 CCT8 RCC2 SLC38A2 LONP1 LMAN1 SNRNP200 TXLNG CCT4 KPNA6 LDHA RIC8A CSDE1 CYTH2 CTTN SLC3A2 PCBP2 DDX17 VCP TFRC HSD17B10 HNRNPA1 PAICS GALNT2 CDC37 HNRNPAB YWHAE IMPDH1 MRPS18B TUBA4A BRIX1 SERPINH1 CLIC1 PDIA6 ACTL8 YWHAB RPN1 DUT GPANK1 RPL4 RBBP7 MISP SEC22B TAF15 HNRNPK OSBP CRIP2 HNRNPH2 CD44 HSPA1B HNRNPH3 GFM1 NUCLEOLIN SNX17 HBE1 DSG2 ILF2 HDGF UBA52 ZFHX2 PLIN3 COX15 RAB7A ZYX HSPA6 HSPA5 IMPDH2 HBA2 YWHAZ UBR4 CLTC ACTB STAM ZFR PTBP1 TUBB4B ADRM1 DDX3X LDHB ERP44 KAZN PTGS2 MAPRE1 MIF PNPO ATAD5 LMNB1 SLC16A3 PALLD RPS17 NONO MAGEB6 ACLY RAVER1 HNRNPL ALDOA PTPN11 CDV3 PRSS56 LMNA DGKI BASP1 FUBP1 GBF1 RPS11 OTUB1 ASNS H2AC1 NAP1L1 GPKOW STIP1 HSP90B1 STK16 CLTA PCMT1 HNRNPR FKBP4 TKT BAG3 ACBD3 HBA1 EIF4G1 PPIA PCBP1 RPS3 KATNAL2 ZC3HAV1 NLRP14 PCBP3 KHDRBS1 TRIP6 HNRNPM KIF16B SEC23IP EEF1A1 ARFGAP2 ATG3 STAT3 ATXN2L SFPQ SERBP1 CPSF6 NUP155 COPS3 JPT2 ITGB1 TRAP1 FMO3 HNRNPF CACYBP PABPC1 RTN4 ATXN2 MYO1A

Column: ppat.1010906.s004.xlsx-IN_THE_CONTEXT_OF_EV_SCREENS-Unnamed_6
Genes (595): AKT2 MYH7 IGHMBP2 SEPTIN3 TAAR6 TMEM71 CITED1 MVD ZWILCH RWDD3 RPS5 PCDHB13 FGFR2 ANKRD24 SUPT6H STK3 NTSR2 RMDN1 DNTT SERPINB8 KLHL32 ACSF3 SUOX CD1D CRISPLD2 CEP170 ALKBH7 UIMC1 TGM7 PKN3 USP36 ZNF879 GALT AP2A1 PCDH10 AFP IGFL3 PEBP4 NETO1 RPL10 STUM RPSA PGRMC2 RPS27 CIZ1 RNF141 TCF20 TRIM24 FRMPD2 GALNT11 TP53TG3 MESD AGRN AWAT1 HCFC1R1 SCTR DPP3 GABRR3 P2RY12 SLC10A1 DNMBP IGSF3 EFNB3 TUBG2 TMX4 IFNGR2 RNF213 POU4F1 FAM174A HSD17B12 OR5J2 RPS15A LRFN2 ACTRT2 GLOD4 ATPAF1 RAD23B HSD17B6 ZGPAT MARCHF9 PHAX RACK1 RNF146 MFAP3L BDKRB2 SPINK13 IFRD2 EPS15L1 KDM3A TRAIP TRIM46 TCOF1 RDX ALOX15 SGCD TDP1 LRRC3B LARP1 ROCK2 KRTAP5-11 STAP1 TAF15 SPICE1 DSG1 CYP2J2 TAF6 AMN1 ALG3 OR4K14 RIBC1 COPZ1 PAK1 KRTAP5-2 PDC MMADHC SRBD1 PSMD2 HHEX DXO MAN2B1 EWSR1 PRKRA TBCD MDGA2 TRPM7 ANKRD34B FUT5 RAET1E MBNL2 ITIH5 AGTPBP1 LGTN HPCAL4 ACIN1 DAPL1 JADE3 TCIRG1 PLAC8 MAGEA12 PTAFR MYCBP ANXA4 AKAP14 PHACTR1 OR51A4 CSF2RB OR2B6 FBXW4 ACTR8 FCRL4 PAG1 GAS2L2 FAM78A PKIG MIMS2 VCP RPS15 NYAP1 FADS6 MINK1 POTEG PDXP RAD51 BORA BTAF1 AP3M2 IQCF2 FOXD1 BECN1 CNOT3 GSTT1 ANKRD54 GPR161 RIN3 EXTL2 MIGA1 GRHL3 YBX3 RAD50 PHF14 INTS6 PSG5 TNFSF11 KRTAP10-5 TAS2R46 TAS2R3 TRIM74 RUNDC1 XPO6 PTS E2F1 INTS3 H2BC9 EBP CCR4 TIGD3 PRR7 CSAD MAP4K2 SGK2 GRIN2B CLDN11 CTSZ COPB1 MTMR14 PIK3CG IMPACT ST8SIA3 GSC2 MTUS2 KCNV2 RARRES2 ARCN1 TRAT1 C3 CATSPERG ITGA8 RUNDC3B CCDC88A ALKAL2 CALN1 LMO1 GBF1 SHROOM4 NPY1R RNASE10 TAF3 CRB3 SASH1 RPS6KA1 KNOP1 THSD1 KCNQ3 METTL8 CDA SP110 BYSL PSMC5 PGGT1B ARFGEF1 RPS16 CFAP43 FGF8 OSBPL6 ORM2 C1QA FAM174B RCSD1 CWC27 KSR1 KRABD2 DHFR2 CFL2 SLC36A3 PIK3C3 APEX1 SCARB2 TNK1 MTFR1 AFM FAM234A SMG1 TXNDC5 FCRL6 CHRNB4 TSPO2 ARMH4 ETS1 C11orf65 EBI3 HBB CARNMT1 ZNF608 PTRHD1 ANKRD9 NPC1L1 EIF1AX P2RY4 VN1R4 LAMTOR3 ZNF189 RPS9 TRMT2A MBOAT7 LRRC66 PTPRR PMVK SLC6A7 DKK2 SLC25A28 KIF22 TAF2 RPS3 TNFRSF10D EXT2 MCM9 INCA1 TMPRSS11F CD209 FLAD1 CGB1 ASL DAAM1 MEF2B CLASP1 RPS6KB1 EIF3C NGLY1 WDR24 TSTD2 FKBP3 TCEA3 VTA1 NUFIP2 KLF9 SHISA2 MMD2 GOLGA6A ZPBP TNFSF8 HES7 CNPY1 NOMO2 PPP1CC C1orf210 CDC42SE2 ABL2 SPATA33 GPS2 PI4KB ZSWIM9 PCDHGA7 IL17RB RPL18 OR5K3 FNDC3B RPS6 ZNF778 FHL3 MYCL CLRN1 SF3B2 OR7D2 MAP2K3 SERPINE1 FMO2 COPB2 HSFX1 HYLS1 SETD6 ZBTB5 IL7 SERPINA4 MYH4 TCHP FANCM WDR74 NOMO3 PTN GOLGA6B FAM47B SASS6 ADGRL2 MACROH2A1 REG1A ZNF436 FOXB1 GTF3C2 NOS3 DKC1 NUBP1 NWD1 ZBTB46 TCP11L1 GPC3 EIF3A LIAS ZNF606 HCAR3 KRT2 TNK2 PCDHAC1 TAS2R39 TCTN3 HSPB3 ACP4 GNGT1 GPR26 CCDC12 IRF6 DCHS2 C6orf89 SUMF1 TBP PES1 SNAP23 CNTN2 PPIAL4A STAR BLOC1S1 GRK2 CCL20 ATP8A1 NDUFB8 RANGAP1 STK38 JMJD4 ERP44 SYNPO2 LELP1 SHROOM2 MRPS27 STRN3 RREB1 VIP TGFB2 POU3F2 MYO1G ANKRD28 GPR107 SAP30 MIS12 RPL36 TAF12 IL36B ZNF350 HMOX2 OCEL1 CYP4A22 TTYH2 CD27 FASTKD1 LRTM1 RORA APPL2 AOX1 MOSPD1 RPS24 OR5AK2 TMPRSS4 ARL14 VDR SRPK3 ABL1 ARHGAP1 RANBP9 HOXD11 GTPBP1 RAB11FIP5 PDK3 RGS16 PPWD1 ZNF90 HMGXB3 KRT85 TGFBRAP1 FAHD2A EHMT1 STK17B SMARCD2 CCDC50 GPKOW CSGALNACT1 CYP2A13 GRIN2A OPRK1 EIF2S3 BAIAP3 ELAVL1 CSTPP1 SNUPN TRIO PSMD1 MACC1 TBK1 RIGI TMEM94 LRRC14 SWI5 BMP3 GATAD1 SSH3 YIPF3 STIMATE RNF39 CD300LB IMPG1 USF2 RPL3 VIT GPAT4 LUC7L2 NRIP2 AFF4 PGS1 PATE1 LCN10 DHX35 KLK13 GCOM1 CDH19 PPP1R18 TPM1 MOB1B MED8 MYO7B CPSF1 LRIT1 MEGF6 IFNA5 PLCH2 NDC80 CELSR2 RPP30 GOT1L1 RAD17 PARP15 CD1A KPNA7 SRD5A2 TAF7L PROCR HEG1 TIAM2 FUBP1 DTX1 ACRV1 PTDSS1 BAIAP2 OR2S2 CCDC190 FGFBP2 ABCB6 MSMB NRIP3 MEAK7 PTK7 XRCC2 TAPT1 AK9 ODAM C9 LBX1 BTN1A1 EIF3I ORAI1 IMMP2L CDC25C THNSL2 LGR4 NEDD9 EDARADD SLC13A2 GSTM1 TIE1 EPRS1 ATF5 HMSD WDR5 SIGLEC10 PDCD6IP COPA MAGEB5 WIPI1 ISM2 TNFRSF13B SERPINB11 RPS6KL1 KLKB1 LRRC37A2 DTNB CAAP1 RNMT CYFIP2 TSSK2 SLC7A10 RPH3A LRRC59 UBE3A RPL18A XRCC1 PPP6R1 EDAR ALX3 C9orf85 CPA2 SSH1 EIF3G NPAS1 CHERP MRPS16 ARHGAP33 RNF44 KIFC2 MRS2

Column: ppat.1010906.s004.xlsx-IN_THE_CONTEXT_OF_EV_SCREENS-Unnamed_7
Genes (127): TOP3A TSACC C11orf86 TEX47 FAM131B AURKB GAS1 SRRM1 RTL5 POFUT4 CHST5 RAP1GDS1 SALL4 TRMT5 AURKA BEND4 ENOX2 YKT6 CD151 WDR54 MCTP1 PLEKHA4 ZNF561 CYP2D7 SUPV3L1 SPATA18 SKP1 HSPA12B EFHB MTX2 FAM171A1 NAPSA KCNG2 PLEKHH1 NSMCE1 PPP1R9A PPP1R37 ADAP1 WDR90 CENPL DNAJC2 PKIA ZNF468 SLC22A24 TRMT44 TMSB10 TTLL6 TOR1AIP2 CYRIB FAM162A TSHB VHL PRB3 ARPC1B COX7C TBPL2 RMI1 SPNS3 DUX5 H1-1 EPHA6 DIAPH1 KEL SPRR3 TDRP H2AC15 H2AC21 PRIM2 CLEC17A TDRD5 GNAT2 CDH20 RXRA PBX3 TRIM65 U2SURP TPCN1 PLEKHM3 ZNF776 KRTAP19-1 ZSCAN4 TFDP1 RASSF4 NT5C ACER2 DIMT1 MCOLN3 NYX WFDC5 DNAH6 HPSE CDK6 FBXO9 ZFP57 SLC25A45 CIMAP1A ZNF341 CTTNBP2 LRIT2 OR2M2 NICN1 CATSPER4 PPP1R1A TGFB1I1 CCDC142 PLCG2 PLB1 OR5W2 HACE1 BBOX1 GBP4 OMA1 THOC1 NKX6-1 CAMSAP3 PUS3 PAH ZNF540 NCMAP MCM4 LCE3B SLC10A7 DBNL CCDC7 NUDCD1 WDR93 OR4K1

Column: ppat.1010906.s004.xlsx-IN_THE_CONTEXT_OF_EV_SCREENS-Unnamed_8
Genes (35): PTPN18 CREBBP STK32B ERBB2 POLB USP6 USP4 CLCA4 PTPN2 GEM ADCY4 RGS6 RAB17 ADCY7 LMTK2 PKD2 SGK2 MAP2K5 TP53I3 POLR2K CAPN2 AK8 ITPR1 DPYSL2 BCL2L1 DNM2 CXADR C1D STAT1 PIP4K2C UBE2A PTPRF CDKN2D ATP2B1 HECW1

Column: ppat.1010906.s004.xlsx-IN_THE_CONTEXT_OF_EV_SCREENS-Unnamed_9
Genes (10): MAPK1 AKT2 EPHA3 AKT1 IRAK1 GSK3A ARF1 MAP3K4 CEL ESRRA

Column: ppat.1010906.s004.xlsx-IN_THE_CONTEXT_OF_EV_SCREENS-Unnamed_10
Genes (19): DPYSL2 CDKN2D ADCY7 ZDHHC3 PTPRF PTPN11 PTPN18 OR2B2 PVR CSNK1E STAT1 DNM2 SGK2 NECTIN4 CHKA NDST2 CAPN2 HGS CREBBP

Column: ppat.1010906.s004.xlsx-IN_THE_CONTEXT_OF_EV_SCREENS-Unnamed_11
Genes (13): FH IRAK1 MAPK1 GSK3A ESRRA ARHGAP9 ARF1 AKT2 EPHA3 DUOX2 CEL AKT1 MAP3K4

Column: ppat.1010906.s004.xlsx-IN_THE_CONTEXT_OF_EV_SCREENS-Unnamed_12
Genes (279): SERPINE1 UNC13B MAP7 SHD ADAM22 WNK2 ZNF384 FAU FBXO33 SMC1A KRT31 TONSL KCNN1 ZNF70 RPS9 LIN28A TAMALIN KISS1 PSMD11 ICE2 PBX1 VCP NLRP3 ASB14 ST6GAL2 SOCS1 TBX3 RPL19 ALDH1A3 STMN1 PHC3 VDAC2 RPL35A UTP14C ECHDC1 COPB2 CDC14B GGNBP2 CDY1B CHRNA2 ARL5A RPL27 IL25 SH2B3 FLNC SYCN FBXO17 SCAMP2 B3GALT1 EIF3K STRAP DCDC1 TNNT1 SFI1 RPL10L UBL3 RPS29 RPS28 CNKSR1 CFC1 TDP1 BPY2 ALX4 CCT8 PSMD1 COPZ1 GPBAR1 SMC4 DHX37 ANXA10 PSMB3 KATNAL2 TJP2 ACTG1 ASB4 GPR3 UBE2I ATF6B TEX9 PPRC1 LILRA1 DDX20 BDH1 RASGRP3 DYNC1I1 KRTAP10-10 GPR108 PSMC6 SLC15A4 CD1B COPA JAG2 OR4F15 FZD8 GALNT10 GPBP1L1 CHRDL1 NTN3 IFNL3 CAMK1D MSX2 OR2A14 GFUS ADAM33 WIPF1 PFN1 SHOX2 CAST ZNF445 GBF1 BCL3 FURIN BCAP31 PTGFR CYBA IGSF3 AGTRAP CCNDBP1 SLC30A1 PFDN5 RASIP1 SLC2A1 BCL2 MS4A5 NEUROG3 HSPA12A IRF7 PTPN9 FBXO41 PSMB1 SLC5A9 RPS24 FAM3A FBXO7 URB1 NUP62 DNAAF11 SLC7A5 COMT EPB42 FABP2 TOP1MT SMC3 GPRASP2 KLF15 MYO1F OSR2 RPS13 GPS2 CERS6 LRIG3 RINT1 FBXW9 GGT1 FBXO24 DHX8 SSTR5 SERPINB3 TNFRSF14 MS4A2 NGFR B9D1 AP2S1 CDC42SE1 NAT9 GRIN2D CD37 RPS3A MSMO1 GRINA FABP7 LSM11 ARCN1 TRPV3 HLA-E TAPBPL LAX1 SGO1 ZBTB45 ARL2 TMEM39A NUP85 FSTL4 NLRC3 ATP1A1 PSMA5 IL36A ZMPSTE24 NDST4 MRPL16 RPS12 PIP5K1A SVIL SNX1 PDE8B RPL30 FAM47E OR2AG1 MUC13 AADAC KRTAP9-4 KRT10 CALML6 DBNL IFNA16 CCDC7 CYP2C19 RND3 STN1 RTL3 KPNB1 TIMM13 GLRA1 PTGIS RPS27A RPL37A SACK1G RAN SS18L2 RAD52 RLN3 DARS1 H2BC3 CLIC6 MANEA ARNT ALOX5AP DAAM2 PTGR1 SOX2 SON TOP1 THYN1 SYPL2 OXER1 ITGAX SSTR4 ACP1 PPP1R15B SFXN4 ABI1 CREB3L4 PSMD6 PPAN-P2RY11 YME1L1 SUGP2 BCORL1 STMN4 GMIP POF1B RPL3 NUDT2 EPM2A FOXE1 RPL17 PI4KB NOS2 PGLYRP4 APOC1 UFC1 PSMA3 KCNA2 FBXO5 MARS2 UNC13D KIF11 NR0B2 SNU13 PCDHB11 PDCL3 EPB41L4A TAS1R2 TMEM176B ZNF483 DLEC1 TNFRSF6B HMGCS2 RIPK2 HSD17B14

Column: ppat.1010906.s004.xlsx-IN_THE_CONTEXT_OF_EV_SCREENS-Unnamed_13
Genes (415): ARL4A TMED10 JUND HSD17B11 HAS1 MKRN2 RGR STK25 DCTN2 SLC24A5 SIN3B CD19 TGFA FICD CLTC PIGC PRIM1 KRT3 CPEB3 CRMP1 VIM TFAP4 ANO3 MC4R RGS8 KRT6C MANBA MYH1 CHN1 PLOD3 SLC12A3 OTX1 SEC61G TMPRSS9 LCN8 CLEC1B CENPB APC CWF19L2 FGF23 ANXA5 HEPN1 NGB BET1L DNASE2B VILL WRAP73 PPY ARFGAP3 SNAP29 PMPCB APOH PGAM4 RPL23A KRTAP4-4 TAS2R16 OR4K2 POU2F3 NOX1 EXT2 PPIL1 KLRD1 OR4K15 CETN1 OTUD7A CTNNBL1 CSGALNACT2 ANKRD12 PEG3 TBCD TRAPPC5 CREB1 STAU1 LRIG2 STK35 LUM POLR2G POR IP6K2 CHMP1A HOXB3 UGCG WNT1 ZRANB2 NTF4 CTAGE1 NUTM2G SIGLEC5 SDR9C7 RASSF4 GUK1 BOC OPA3 NEDD9 PLAAT4 DPP3 PTGDS TAF1L HOXD3 TAF5 PIGQ UBR5 ZBTB43 ORMDL3 OPN3 KLHL13 GRIK5 CCNL2 DDX55 IGSF1 FRMPD4 LRRC3B BRD4 CHCHD7 THOC3 MBD2 GZMM MCTS1 KCNQ4 SLC52A2 MAML1 LYPLA1 UNG IRX2 YBX1 GRIK4 PRR4 SPATA13 KPNA1 SERF1A OLFML2A CRLF1 MECOM GRIN1 AGRP RNF130 BRD2 SYT7 CCL7 KLHL6 GATB KRT86 TACC2 DNAH11 PHC1 TAF1 POLR1H MAFF GRN TIMP3 TCEAL8 SYVN1 SLC22A11 MCCD1 TREML1 F11 LAMTOR2 KLF5 ANKRD29 API5 SLC5A3 GTF3C2 SLC25A6 DPYSL2 NPTX1 ZNF133 CELSR3 ARPP21 PPM1B ABCF3 ITGB5 OR5B2 HSF4 VPS26A SKIC8 PARL NECAB2 MYO3B XPNPEP1 PARD6G ANAPC7 PIAS2 HSPB7 COLEC11 VEZF1 FKBP14 PTS RBMX TMOD3 LMX1B SLC27A6 BRMS1L SMNDC1 BTN2A1 EIF2AK1 INA JPH2 FGF4 GOLM2 DTX3L NDUFA11 OR2A42 FTSJ1 ZDHHC4 CLUL1 USP20 LCP2 PROP1 MANSC1 KRTAP2-4 PPP1R1B RCAN2 ARL2 MOCOS TNNC1 HOXC6 PCDHB4 RAD51AP1 SPRR2E KCTD12 KCNE5 ST6GALNAC6 LYVE1 IRS4 ZNF135 ARHGEF16 ENTPD3 OR10H1 AP3D1 FOXG1 GSK3B TP53AIP1 SFTPD ARHGEF18 CUL5 SUPT3H SLC39A14 H4C2 DPM2 RASAL1 ADAM7 MEGF8 UGT1A6 ZBTB12 GUCY1A2 OR2G6 SIK2 UBE2C ENTPD5 CEL SIRT4 ZHX2 VAMP4 MICB ESR2 LCT LRRTM4 CCL24 GTF2A2 PKIG SLC1A2 CDR2 HSP90B1 VOPP1 CTDSP1 UMOD LY6G6C ALDOA OR11H1 TBXAS1 PAX1 PDCD1LG2 SUMF2 ZSWIM3 ITPK1 OR4K17 NPAS3 RPL32 EP300 TRIM23 CTAGE4 TAF6 TANK UPF1 ENO3 APOBEC3D AMPD3 COL8A2 SNN SDCBP AFG2B DTYMK FBXO42 MNT ZNF205 ZBTB44 TUBGCP2 ZNF526 RHOBTB2 SERTAD4 SEMG1 CCNP LILRA5 MED31 VDR ISLR IGSF6 IQGAP3 GTF2A1 P2RY1 OR10A7 SEC31B ARR3 MOB3C SLC12A1 CYP2A7 CDH4 PTPN7 RBM15B MYL5 OR5K4 GCGR TAF11 HR PLAUR MTPN FARSB TMSB4Y TBC1D14 ZBTB16 MSMB UGP2 PRAMEF8 ETS1 CYP1A2 SENP3 DAPK1 MAOA PDP2 MYOZ3 TM4SF19 BOLL PRUNE1 SCOC DZIP1 OR1L4 RNF20 COL2A1 LYPLA2 GPER1 HSD17B1 PRAP1 CHD5 UXT CD300LB THG1L ACVR2B ATP6V1E2 MAF1 SEC61A1 SLC16A5 DSP ZFYVE19 IL10 PAK1 UBE2Q2 ZMIZ1 PATE2 OR6N2 SERPINB2 EIF4E ALAD MFRP TUBB1 MED22 DOT1L CCL16 ARHGAP22 NPL COG8 SP110 SEPSECS RAMP2 DLG3 B4GALT6 L1CAM FBXW10 HIRA GDA CHRM5 PRDM12 CTDSPL2 MTCH1 ARFRP1 C3orf52 MRPS21 ZSCAN10 KRTAP4-2 ZNF444 VGLL2 TXNRD2 ARHGEF2 OR2L3 MUC1 TRIM58 UGT1A9 DPEP3 TAP1 BMP10 BCL9L NSMAF ESRRG OR3A2 GABRA4 LILRA2

Column: ppat.1010906.s004.xlsx-IN_THE_CONTEXT_OF_EV_SCREENS-Unnamed_14
Genes (54): DPRX TMTC3 SEC61A1 RPRD1A WDR19 OR4K15 MZT2A EVI2A PFKFB4 SETD3 SYT9 MPP2 MYOCD PDCD5 MAPKAP1 KXD1 RNASEK MPDU1 GET1 SEC61G WIZ NUFIP2 OR10G2 TTC9B STT3A IL36A SLC44A1 GORASP1 PLAAT3 ECM2 ELN KCNG2 ASPDH JAK1 HSPA2 L3MBTL2 SMURF1 USP32 METAP1D SLC75A1 OR6K2 TRAPPC10 CSDE1 S100A6 RLN2 ZBTB4 ATP6V0D1 KLF17 WNK1 EHD4 ACD RANBP17 PPIP5K1 GLI2

Column: ppat.1010906.s004.xlsx-ESSENTIAL_GENES-RED_HIGHLIGT_SHOWS_THE_INTERSECION_OF_THE_TWO_SETS
Genes (1879): ATP5F1D UQCRB CRNKL1 RPS9 SLC7A6OS TLK2 COPE ESF1 RNF4 GTF3C2 ZRSR2 ZMAT5 SNU13 ABT1 ARIH1 MRGBP ELP2 SNRPF COX5A SARS2 AURKA HEATR1 CEBPZ NMT1 KRI1 SMARCB1 EIF3G GGPS1 SSU72 CCDC144A ELP3 GPN3 GPN1 TFDP1 COG1 TUBGCP2 NFYC SPATA31A6 PSMB2 H2AC4 RPL28 EIF3I CIAO2B NOB1 RTF2 FNTB DNAJC17 EDC4 NDUFA5 POLD2 ZNG1B WBP1 CCT8 TTC27 BARD1 TTF2 PRELID3B TTI1 MSTO1 KIAA1143 VCP NDUFAB1 USPL1 CIAO3 FXN WDHD1 MDN1 ICE1 SF3A3 HMGCS1 RPS28 MRTO4 LSM12 POLR1F COG4 TAF1C RRP7A NHLRC2 THOC3 CDC23 LYPLA2 DICER1 PNKP MED7 BPTF DDX23 RBBP6 VARS1 RPL39 KARS1 AAMP SRSF1 TTC1 MRPL35 OR4A47 IMP4 DEPDC1 HAUS1 SNRPD2 SERBP1 MRPS11 TERF1 DDX10 BRD4 GSPT1 U2AF2 POLR2L TOP2A GNL2 TFIP11 UTP3 HSPD1 MRPL36 ACTR8 UBA2 CNOT3 AGAP5 TOP3A ATP6V1B2 RNMT OR4F21 RPF2 RPL13A XPO1 ERCC2 RPS3 NAF1 SGO1 ATP6V1D E4F1 CLSPN SINHCAF FNTA DTYMK MED9 TGS1 GNB1L BUD23 EXOSC7 SMARCE1 RPS24 GPN2 PSMC5 DDX21 TMSB10 ESPL1 DNM1L TAMM41 SYS1 RBMXL1 CHEK1 RRS1 PES1 DNTTIP2 MRPS9 ZNF273 DDX24 ANAPC1 MRPS31 ORC5 CFDP1 SAP18 GPKOW PPP1R10 SMG1 PAK1IP1 PDCD7 SDHC YPEL1 ATP6V1F INTS2 PSMD14 ACTR1A MCM2 PRPF19 CHAF1B TNNT2 YBX1 HNRNPA1L2 WDR55 RPS18 EMC4 SUGP1 TONSL SLU7 WDR3 ZNF317 LTV1 USP10 UBE2N MAD2L1 POLR2E PDE4DIP ERCC3 ZBTB11 SKP1 LSM11 ZNF254 NIFK SF3A2 PHAX SLC7A5 POLA1 HAUS8 KANSL3 BRF1 CPSF6 ATP6V1E1 C16orf86 IMP3 THOC5 RTRAF VBP1 RRM2 TIMM22 SNRNP70 PRKRA NELFA CACTIN MCM4 WDR43 EFTUD2 PPP2R1A RNGTT NDUFA11 RPS15A PPP1R8 RPL36AL GINS4 AURKB AK4 GTF3A LTO1 UQCRC2 ROMO1 U2SURP MTPAP STRIP1 VPS33A COX7B CTBP2 CHMP4B RAD51 SUPT6H SRP72 COPS4 EXOSC4 SRP9 SMC4 VMA22 H2BC13 GEMIN6 GFM1 RNPS1 BUB3 RBM8A URB2 PSMG4 PIK3C3 YAE1 POGZ FDXR TRAPPC4 HAUS4 USP36 DDX11 PPP1R11 SRPRB COPZ1 CDC42 SRSF6 NME2 NUP107 TIMM8A PSMA3 ATP5F1B SETDB1 ZC3H8 KMT5A INTS1 TRNT1 NUDCD3 TXNL4A ACD C19orf25 EIF1AX OR7A17 RAB11A ABCB7 HARS1 NUP43 DDX18 DDX1 ANKRD49 ZNF687 WDR12 NDC1 SON BUD13 RPN1 RPF1 H2AX VPS29 TXN PCNA NCOA4 RPS27A PIK3R4 PSMB4 ZCRB1 PRPF3 SNIP1 VPS13D SPDL1 AHCY MAP2K2 FAM133B RINT1 TUBGCP3 CHCHD1 PIGH ZNF284 RFC5 MTREX CDK4 CRIPTO YEATS2 DHX37 RHOQ RFC2 RANBP2 TRAPPC11 AK6 TREML2 EXOC5 DHX33 IGSF3 WDR5 ICE2 ACTR10 PTCD3 PREB EIF4A1 NRBF2 PDRG1 NUF2 BDP1 MYBBP1A GCN1 RBM39 TOR2A NUP98 NUP153 EIF2S2 SMNDC1 ACTR1B VHL GTF3C1 KRT18 BRIP1 SF1 PSMC2 YARS1 HNRNPL NDOR1 NUFIP1 GEMIN4 CDC6 SEC61G TAF5 DHODH NARS1 COG8 OIP5 NPEPPS TIMELESS UBTF MZT1 RPL23A RPL10A MRPL10 HAUS5 EIF4A3 MOG CHLSN ABCE1 GINS1 AGAP6 SLC9B1 CCDC59 COPA RAD21 CD2BP2 POLR2I TIMM44 STX18 NUP50 METTL17 TRIM48 NAGLU SS18L2 MVK SRCAP C9orf78 BUB1B SUPT5H CENPW SRP14 SOD2 FNBP4 KRT8 TIPIN RPL26L1 CNN2 ENO1 RPL37 YPEL5 WDR77 HCFC1 NEDD8 PHB2 CHMP3 AKR7A3 E2F6 TPR NOL6 RBM22 RPL36A RPL38 CDC73 CNIH4 EIF4E GTF2H3 RAN RPP40 MED4 OLFML3 TRAIP SPTLC1 NSMCE1 UBAP1 RBM19 RPL12 SEC61A1 DDX55 CDC7 DYNC1H1 ZBTB17 IPO11 GNPNAT1 CCDC174 ALYREF PPP1CA MED22 DIMT1 LRRC37A3 KPNB1 TUBA1B ELOB KCNA10 SMC1A ATP6V1H GEMIN7 MRPL32 RFC4 VDAC1 RBMX2 EIF2B3 NKAP TRAPPC3 RPS4X ORC6 WDR75 NOP58 FAF2 NAA25 NRDE2 CENPT RPS11 MTOR MRPS26 AATF GTPBP4 CDAN1 WDR4 MRPS21 RPL26 SOD1 MRPL27 POLR3K NHP2 NDUFA2 PPP1R15B CEP131 CPSF1 IPO13 POP7 RPS15 DDX41 SMC3 CDC5L DTL RPL15 EPRS1 USP9X LUC7L3 NAPA UQCRFS1 TTC4 ATP5MF DOHH ARL2 RTTN WEE1 ANAPC11 EEF2KMT NAA20 ATF4 SNAPC5 PABPN1 SARS1 CCT7 RBM25 SNAPC4 CCNK CCNH RPL24 SF3B6 SENP6 DDN TEDC2 FCF1 TAF6 AQR BCS1L RPL9 SRPRA RRP1 NOC2L PMPCA POLR2K CMPK1 CSTF1 AKIRIN2 KANSL2 VPS51 MRPL15 SNRNP48 MIS18BP1 SSBP3 PRPF6 KIF14 TP53RK ARF4 RARS1 DAD1 NPM3 INTS14 MED20 ALG1 NCAPH SDHAF2 RBBP4 ELL NUDT21 RPL6 DDOST MRPL41 ATL2 RRP9 GTF2H4 DCTN5 FARSA HNRNPH1 MYB ABCB10 PYROXD1 NAA50 TOMM22 LSG1 CCT3 RPS6 KRABD5 TPX2 MRPS23 SDHA CENPA FIP1L1 PEX1 SFSWAP RAC3 NOL12 PSMB1 UXS1 PSMA1 TBCB GMPPB PRKRIP1 RAE1 MAK16 TRAPPC8 NBPF10 TSR2 IARS2 MVD EMC1 LYRM4 TXNL4B DDB1 NOL9 NAA35 CTDP1 UTP15 TAF1 ERVW-1 RAD9A GNL3 PKMYT1 SART1 USP5 RPP14 CINP DPAGT1 MYBL2 EXOC7 ANKLE2 ABHD17A CENPK RPL4 KDM2A PARS2 PRMT1 PEF1 KCMF1 DRG1 TBCD POLR2F RBM14 TUT1 CENPH SNRPG YKT6 GLE1 RPS14 RPL34 KRAS IGBP1 HGS MRPS16 RSL24D1 NELFCD BCAR1 CCT5 PNN RACK1 POLR2G PKM NSMCE3 KIF23 CFAP298 RPS29 NSL1 RPS17 SPCS3 KLC2 WNK1 KAT5 RPAP2 ARPC3 RPL27A CTNNBL1 RAC1 PMPCB POLR1H INTS4 NUP54 OGT GNL3L PNO1 AURKAIP1 EXOSC6 SNAPC1 HNRNPC PPP1R14B FABP5 EIF2B5 BBLN ZNF492 EIF5A RPA2 POLRMT POLR3A POLG2 ANKS6 RPS19BP1 CPSF3 ATP5MG DPPA3 TSEN34 CPAMD8 ZNHIT2 CLK2 DHFR2 DCTN3 MED11 RPAIN EIF1 CMTR1 PRP4K XRN1 BCL2L1 SNAPC3 MIS18A TTI2 TSG101 NDUFAF8 RPL31 ZNF830 MRE11 ADRM1 DNAJC19 TINF2 IARS1 EXOC2 PTPN23 CHCHD2 NOP14 RUVBL2 ABCF1 ELP6 PSMA4 SIN3A MCM6 HNRNPU NCAPG EXOC4 GSDMA XRCC5 RPLP2 MRPL3 RPS12 GRWD1 RPA3 UBR4 ATP5PO DPY19L2 FAM32A RBX1 SMUG1 ARMC7 NDUFS5 YARS2 DHDDS TAF1B ECT2 VPS35 CTCF HAMP SMU1 LONP1 PSMA7 PSMB7 ATP6V1A PAFAH1B1 POLR3E SDE2 SNRNP35 RPS13 TFB2M CYP4F11 EARS2 COPS6 CBX1 COA7 SF3B5 CWC22 CCT4 UTP20 HSD17B12 COPS3 DDX27 USF2 DBR1 RPL17 SEC16A DR1 POLR2B MRPL57 DUT HNRNPA3 URI1 GTF2H1 ZPR1 RNPC3 CHTF18 RSRC2 RBMX SDHD MED27 PC NUP133 ATRIP BIRC5 NOL8 CHERP CNOT1 MED29 NACA VMP1 CCDC86 CHTF8 TANGO6 POP1 DDX56 CENPI HAUS7 CYC1 SNF8 BRD8 NSA2 PRRC2A AFG3L2 HMGB3 MICOS10 PUF60 LETM1 ISG20L2 NUP88 RPL19 MRPL12 MRPS28 SSRP1 BYSL RPS27 RNF8 NUP155 NOC4L ZNF763 TRMT5 TICRR NOP9 FOXD4 ZNF407 ILF3 SNRPC EIF2B4 TUBGCP5 RTF1 MAGOH XRCC6 RBM28 SSB TSPYL5 DENR EIF2B1 BORA ZW10 ABHD11 VPS41 RPL18A DMAP1 RPSA PRC1 KIF18A CDC20 MRPL49 PLRG1 SAP130 CDCA8 LRPPRC TWF1 EXOC8 MKRN1 LRRC37B TAF12 CTPS1 THAP12 DYNC1I2 ACTL6A CDK2 ADAMTS7 DDX52 MEPCE RPAP3 MRPL34 DONSON PPIH SLC25A3 DDX51 EIF3M DHFR BTF3L4 NOP10 CDT1 ARPC4 KRTAP4-2 HMGCR BANP KRTAP21-1 NEDD1 NFRKB TARDBP DPPA2 ISCU CYP2A13 NCAPD3 GTF3C6 UBQLN4 XPOT RAD51D CENATAC EIF3D WDR18 NIP7 IPO9 SRF GINS2 COPS8 ELAC2 THAP11 MRPS22 SAP30BP CHMP5 COASY TAF7 MRPL21 PSMD3 CFL1 RANGAP1 ATP6V0B TMA16 NXF1 RPL23 RBM48 PAM16 PPIL4 EEF1G PWP2 PDAP1 NLE1 RUVBL1 DAP3 ARFRP1 DHX16 ALG14 DPH6 COX6C SUPV3L1 NELFB CAPZB CDIPT UTP11 EFL1 FTSJ3 SKP2 MRPL54 URM1 TSEN2 AP2M1 OSGEP HDAC3 AHCTF1 THOC7 FAU XAB2 PSMC1 NPAT NRBP1 SDAD1 PCBP2 PPA1 ARCN1 TRRAP PPP1R2 NFS1 RPL5 RMP64 VPS28 MED26 GTF2E1 WDR24 TBCC MRPL4 SNRNP27 SEC13 DIS3 PLA2G10 YWHAZ CHCHD4 RFFL NOLC1 GEMIN5 NMNAT1 NOP53 PRMT5 ZNF559 CENPC SPCS2 ZFP69B ANLN HMGA1 UQCRQ TIMM23 CFAP20 CDCA5 NKAPD1 MCM5 RAD51C INTS3 TERF2 SAMM50 NOM1 TAF1D PSMC3 OSTC RPL36 DDX5 OTOP1 PLK4 THOC2 MDM2 CLNS1A PRPF8 EXOSC5 DNAJB6 COPB1 PHF5A GEMIN8 PPARGC1B PRPF38A NUTF2 CENPE SRRM1 DNM2 TIGD1 POLR3D CUL2 PSMD7 FEM1A CRLS1 CCT2 NCAPH2 TMEM230 MED17 NUP85 CSE1L ATP2A2 SUPT4H1 VPS18 MCM7 ELOC NDUFS3 SNUPN PFDN5 RSL1D1 POLR2C RBBP5 RPL29 HYPK QARS1 CHMP2A BUB1 TARS1 H2BC4 SLC35B1 TSR1 HARS2 PRPF38B SF3B2 HYOU1 DDX47 GAR1 PGD POP4 SRSF3 RHEB LSM5 ALG13 PSTK TIMM29 MCM3AP SNRPB RPL41 SLC29A4 SLBP TCERG1 ATP6V1C1 RIOK1 METAP2 TAF1A STX5 DPM2 NFKBIE WDR82 HEMK2 HMGB1 METTL16 RPS10 WASHC2C EIF2S3 LSM10 SRSF2 MRPS34 RPTOR RRN3 SRSF10 LAMTOR4 NUBP1 MAT2A OR6C6 TELO2 SPC25 ORC1 ZNF658 SET DNAJC9 PPP6C SNAPC2 URB1 SEM1 TUBG1 ACTR2 PRDM10 EEF1B2 CDC26 MRPS18A RPS2 NOS1AP SRSF7 RNF113A COX17 SEPHS2 SMC5 PDCD5 DDX46 RPL21 RFC3 H2BC14 GTF2A2 PFDN4 REV3L RCC1L TBP THOC6 DNAAF10 NDUFB4 FTH1 KAT8 NUP62 EIF4G2 UBA3 RPL3 PSMD4 METTL1 SEH1L GPAT2 GTF2E2 SYMPK EIF3H XRCC2 ATP6AP1 SPDYE1 NCBP2 NOP56 XPO5 TRMT112 NPLOC4 NUDC DEXI KIF18B EWSR1 NDC80 CIAO2A RABGGTB RNF40 NUP205 ATP6V1G1 FARSB HSCB CNOT9 SLC4A5 TSFM EXOSC3 KRT10 OGDH GTF2F2 PRPF31 FAM50A ADAT2 COPB2 MTBP BMS1 AQP7 RTEL1 MRPL18 H2BC15 YY1 PSMC4 MOCS3 MBTPS2 TTK PI4KA MCM3 MLST8 CPNE7 UTP4 CLTC PPY PSMB3 TOPBP1 NBPF3 H2BC6 UBA5 HNRNPM PPIE MED6 SLC39A7 TMED2 PDCD11 MYO1H NUTM2A MED21 MYC KLF7 METTL15 MEX3A GRPEL1 RNF20 POLE2 GTF3C4 SDC1 ANAPC13 CENPN GCSH POLR2H RPA1 CEP68 RBM17 COPG1 DDX54 MED14 TBL3 EIF5 HUWE1 THG1L STIL CTU2 RFT1 PLK1 PSMD12 NUP35 KNL1 PSMA6 IPO7 DARS1 COG3 ADSL H3C13 CLP1 PSME1 PSMD6 POLR3H NAA10 RMND5A MRPS24 SF3B3 CHMP7 BRF2 ZCCHC9 JAZF1 IFITM2 SRP19 HSP90AB1 SCFD1 ATP1B3 PSMG3 DNAJC8 IK TRAPPC1 COX7C SLC25A26 POLD1 EEF1A1 SP2 USP8 DPH3 MRPS14 UBE2M UPF2 MRPL9 PAF1 NCAPD2 ASS1 RPP30 PABPC1 SPRTN CHMP6 EP400 NUBP2 LENG8 PGK1 PAXBP1 RPL35A RPS23 PPRC1 MRPL2 RRP12 RPAP1 MNAT1 PRELID1 SURF6 RPS16 FBXO5 BUD31 PSMD1 DHX36 MED30 ANAPC15 LSM3 TPM4 POLR2D C19orf53 STRAP XRN2 POLR1C SUPT16H MRPL45 PPAN CEP43 PFDN6 CIAPIN1 PPP1R7 RPS5 TSEN54 INTS9 SUMO2 ACIN1 TLN1 GFER PDCD6 PSMB6 PYM1 RPL7A PPP2R3C PSMD2 EGLN2 NOP16 TFAM INTS15 ESRRA UBE2D3 SNRNP200 PNPT1 AP2S1 SKA1 FEN1 POLD3 RPL11 INO80 LIMS1 COG2 TACC3 YJU2 PSMA2 C1QTNF4 COX15 NPM1 KLHL11 GET3 COQ4 EXOSC10 CKAP5 DNAJA3 EIF4G1 YEATS4 ZNF207 SBDS WARS1 TBCA RPL7 RPS21 ATP1A1 YRDC HJURP ZNF335 ZNHIT3 MRPS5 NSF SUGT1 PSMB5 MRPL13 RPL18 TUBE1 DHX8 EMC3 METTL3 GTF2A1 LSM7 RCL1 POLA2 RRM1 EXOSC2 NUP93 RPL13 WDR46 ACTB EXOSC1 PWP1 HIRA IFITM3 GLRX5 HCRTR1 HSPA9 RCC1 ZNHIT6 CDC45 RPP38 PIP5K1A RPS8 GOSR2 CDK1 HSPA5 EIF3B PSMG2 PPP1R12A POLR3C UFD1 SPOUT1 SGPP1 CS RPS25 TEN1 UTP18 SEC63 TOP1 FARS2 SF3A1 DNMT1 CADM4 TRA2B PHB1 CDC40 H2BC11 EXOC3 MST1 MASTL EIF1AD INCENP PCBP1 MRPL55 IMPDH1 MED10 PTMA TPT1 MED28 CIAO1 MAD2L2 RPL8 COX5B EIF3F KRTAP5-7 CCNA2 PELO POLE MANF BCAS2 OR4A5 SKA3 NFYB PPWD1 CAP1 STAT5A SF3B1 DCTN4 ESS2 MRPL16 MRPS12 ACTR6 UTP6 INTS8 RABGGTA SNRPD3 C1D UFM1 ERH CARS1 SRRT ANAPC4 AARS1 COPS2 MRPL43 ALDOA PMF1 TAF8 UBR5 SNRNP25 SRP68 CACNB3 POM121C MRPL33 CTR9 EMC7 DYNLL1 ATP6V0D1 HSF1 INTS11 UBE2L3 H2BC21 EIF4B TEX10 FDPS AASDHPPT MARS2 NUP160 TMEM258 CPOX DDX59 SYF2 PCID2 ARGFX NUS1 GAPDH PFDN1 TARS2 PGS1 CCNB1 POLR3B GTF3C5 DCTN1 CHD4 UBA1 TIMM10 AFG2B VIRMA CYS1 OR4N2 NRF1 POT1 PMS2 KTI12 ASF1B CDC37 RPS19 MRPS27 BCLAF1 UBA52 ZNF674 CYCS LCN10 TOMM40 NUP214 NSMCE2 NOL10 LAS1L VMA12 PRAMEF18 MED18 SMG6 NCBP1 PPP4C PSMD8 SARNP LSM2 KIN GOLGA6A NUCLEOLIN OR7A10 PPIL1 EEF2 POLR1A PPP4R2 ALG2 H3-3A TEDC1 INTS7 RACGAP1 SRP54 GTF2B SNRPE EIF2S1 TIMM13 MRPL39 NOP2 H2AC20 ISY1 PPIA RAD17 VARS2 XRCC3 CDC27 RIOK2 RPL30 LSM4 MRPL14 SMC2 ANAPC5 CEP192 PSAT1 UXT UTP23 USP7 THOC1 UBL5 EPOP SNRPA1 PRPF40A GJA3 DCTN2 RPL14 LLPH SKIC8 SETD1A MAX PRPF18 RNF168 DSN1 GINS3 TUBGCP6 SPC24 LRR1 TADA2A CPSF4 ELP1 KRT17 GARS1 RARS2 SBNO1 SMG5 ATP6V0C RPL32 MEMO1 HSPE1 COPS5 PSMC6 TNPO3 ALG11 POLR1B YJU2B FBL DDX42 TMA7 TUBGCP4 AARS2 MIS12 BOP1 ESPN TPI1 RAB18 MARS1 HAUS3 MT2A MXRA7 SNRPD1 VPS25 ZMAT2 PTPA CSTF3 CHMP1A RPS20 DHPS RPL27 PPP2CA GPS1 ETF1 NUMA1 NOPCHAP1 WDR25 ZFC3H1 MRPL19 MRPL38 NOL7 SPDYE3 TEPSIN WBP11 DOLK CRCP ZBTB35 LSM8 DHX9 MIOS WDR7 PCF11 RRP15 METTL14 SEC61B MRPS35 RPL7L1 DRAP1 CHORDC1 MRPS6 ATR HTATSF1 PCNP CPSF2 RPL37A UBE2I MED8 AFG2A LGALS9B PSMD13 DCLRE1B CDC16 CHAF1A TAF10 EIF2B2 HERC2 TOMM20 ORC4 ILF2 BRIX1 NAT10 DDX6 BRCA1 DBF4 PRIM1 ATP5F1E PSMA5 HMGN2 MRPS7 DYNLRB1 MRPS18B SACM1L FIS1 LSM6 RPP21 PELP1 EXOSC9 PPIL2 BANF1 MRPL30 NAE1 RPN2 TCP1 DDX49 NASP SART3 KIF11 SASS6 PRPF4 ZNF253 CUL1 NELFE RMI1 SLC25A10 CSNK2B KANSL1 TFRC HNRNPR PDCD2 EIF3E EIF6 WDR74 SAE1 SF3B4 POLR3F KRT16 NOC3L UPF1 KRR1 RPE PSME2 ST13 ELP5 CDC123 TCOF1 DDX20 ECD BRCA2 POTEG COXFA4 SRSF11 SRBD1 ZC3H18 RTCB EXOSC8 HNRNPK DHX15 UPF3A COX6A1 RPL10 NMD3 CTU1 DUX4 SFPQ MMS22L CCT6A DKC1 UTP25 PSMD11 TIMCC TBCE FBLIM1 RPS26 NVL HINFP GGTLC2 TUBA1C SLX9 GUK1 CCAR1 SRRM2 MCMBP MFAP1 ISCA2 MRPL53 SPTSSA CDK7 RPS3A H2AZ1 XRCC1 ASNS ARL4D PFDN2 EIF5AL1 ANAPC2 NCAPG2 ACTG1 DCTN6 RBBP8 ATP6AP2 HAUS6 GALP BAK1 YTHDC1 POLR1E SHQ1 LARS1 RBM42 TAF2 ARGLU1 CNOT2 CDK9 MOB4 SNW1 PTPMT1 NOL11 SRFBP1 TUBB RPS7 PGAM1 EIF3A GNAQ EBNA1BP2 RPLP1 RAB6A WDR70 THAP1 AIRIM NAA15 MMS19 PFN1 INTS5 HS6ST1 EXOC1 DPPA5 ZNF574 MRPL50 CWF19L2 GGT1 HOXC10 TRAPPC5 C17orf58 HLA-C H2AC8 RPLP0 PDPK1 POP5 PPP1CB UROD BTF3 GBF1 SNRNP40 ATP5F1C TRIAP1 RPL35 MPHOSPH10 OR1D2 PKD1 USP39
